Paper: PMC11354224
Gene lists read by software from the paper's tables and supplementary files (Rummagene). Names were converted to human gene symbols, whatever the organism studied; row order is not kept.

Column: ijms-25-09069.nxml-Table_1-Transcript
Genes (7): CA3 CA12 CA2 CA7 GAPDH CA9 CA4
